Gene lists read by software from the paper's tables and supplementary files (Rummagene). Names were converted to human gene symbols, whatever the organism studied; row order is not kept.

Genes (7): ATM, BRCA2, TP53, MLH1, BRCA1, RAD51D, TSC2
Column: 10147_2020_1844_MOESM1_ESM.xls-Suppl_table_2-Unnamed_4
Caption: Supplementary file1 (XLS 70 KB)

Paper: PMC7895780
